Paper: PMC7971135
Gene lists read by software from the paper's tables and supplementary files (Rummagene). Names were converted to human gene symbols, whatever the organism studied; row order is not kept.

Column: JEM_20190730_DataS1.xlsx-k_IPA_Control_vs_SAG-Unnamed_0
Caption: cluster-specific genes for each cluster in both mouse strains (adjusted [adj] P < 0.05; **Data S1**)  contains datasets derived from scRNAseq and bulk RNAseq analyses  Click here for additional data file
Genes (144): ARHGAP21 MYD88 SIRT1 ZBP1 EBF1 IRF5 LEP ESRRB FZD9 FOXF1 IRF1 COMMD1 TRIM24 BMX MRTFA PTGER2 ADAM17 GLIS2 STING1 RBL2 PKD1 IFNG ASCL1 OSM IL10RA ADA RIGI SREBF2 IFNB1 IKZF1 IL17RA TCF7L1 NR1H2 IFNA4 DOCK8 NOD2 IKBKB CYP51A1 STAT1 IFI16 NLRP12 THRA ALDH2 ACKR2 DDIT3 FAS S1PR2 GNA12 IRF7 IGF2BP1 DNASE2 RPS6KA5 IL4 VEGFA INSIG1 MAPKAP1 KDM2B ALOX15 LCN2 SEL1L CHUK TSC2 TBK1 HTT LIF CCND1 TRPV4 TLR7 INSR IRF3 IL1R1 ABCB4 SRF CHRNA7 TNF WLS IKBKG MAPK1 TICAM1 ATP7B RPSA WNT1 IL6R PTPRJ TP73 IL2 EP400 TNK1 TLR4 DUSP1 TLR2 TNFRSF1A RELA PRKCD IFIH1 HOXC6 NFKB1 NFATC2 CCR5 PDE8A RIPK2 PLK2 TNFSF11 TLR3 NSD2 RICTOR PEX5L MAVS TLR9 CDKN1A CGAS TNFRSF1B LRP1 JUN SHH UCP1 PLK4 SYK USP18 MBTPS1 FOXO3 BCL6 STK11 PLIN5 NFE2L2 KRT17 INSIG2 IFNAR1 FOXM1 NR1H3 MYBL2 TP53 CSF2 SCAP SASH1 PTGER4 EOMES DUSP5 SOCS1 POR DYRK1A SAMSN1 MYT1 CYB5R4
